Paper: PMC7585157
Source: Rummagene, which extracts columns of genes from supplementary tables. Genes are given as human symbols even where the study used another organism, and not in the table's order.

Column: turkjbio-44-252.nxml--Gene
Caption: Primer sequence of colorectal cancer progression key genesAPCMLH-1TP53SMAD4KRASBRAFGAPDH
Genes (7): BRAF, APC, SMAD4, MLH1, TP53, KRAS, GAPDH
